Gene lists read by software from the paper's tables and supplementary files (Rummagene). Names were converted to human gene symbols, whatever the organism studied; row order is not kept.

Genes (5): C2, C3, C4A, C5, C6
Column: 12888_2025_7459_MOESM2_ESM.xlsx-Monte_Carlo_ICE_Scatterplot_Tex-COMPONENT

Paper: PMC12542417
